Source: Rummagene, which extracts columns of genes from supplementary tables. Genes are given as human symbols even where the study used another organism, and not in the table's order.

Genes (17): CX3CR1 IL10 CCR7 CCR4 SELL CCR9 CCR5 CD4 CXCR3 SELP IL2 IL17A CEACAM8 PTPRC CCR6 ITGAE CD69
Column: nihms-1969723.nxml--antibody

Paper: PMC10990418
